Paper: PMC12742847
Source: Rummagene, which extracts columns of genes from supplementary tables. Genes are given as human symbols even where the study used another organism, and not in the table's order.

Column: igaf102.nxml-Table_3-Gene
Genes (23): ADAMTS1 CASS4 SPI1 ABCA7 CR1 SORL1 C7 EPHA1 CLNK CD33 TREM2 SHARPIN TREML2 PLCG2 BIN1 PICALM MEF2C ABI3 CLU CD2AP APOE PTK2B INPP5D
